Paper: PMC12751677
Source: Rummagene, which extracts columns of genes from supplementary tables. Genes are given as human symbols even where the study used another organism, and not in the table's order.

Column: 13287_2025_4806_MOESM2_ESM.xlsx-protein-PG_Genes
Genes (118): PLEC, SERPINA10, ALB, MYL6, KRT9, VPS51, TGOLN2, APOA1, CALD1, TMSB4X, THBS1, KRT10, HBB, FBN2, MAP4, CANX, AKAP12, BASP1, FLG2, CDH2, TWSG1, PPP1R14B, NUCB2, CUTA, OSMR, NENF, ADD1, CADM1, KRT17, PTX3, NES, MAP1A, SERPINF2, CLTA, COL18A1, CDH6, KRT14, ADGRG6, SCAMP3, DCD, KRT19, COL3A1, LOX, TXN, APOA4, RCN3, CIRBP, DCN, MT2A, KIT, SERF2, COL10A1, GOLIM4, ADAM9, EPB41L2, KRT5, IL6ST, AXL, AHNAK, JAK1, SDF4, ALCAM, KRT2, SYNC, CAVIN1, TPM1, LRRFIP2, DKK3, LDLR, TRIOBP, ITGB1, HSP90AB1, EGF, KRT1, PLBD2, MAP1B, INS, AHNAK2, SPAG9, FSTL1, PROCR, SPARC, SERPINE1, P4HB, COL6A1, PLAUR, FTL, COL1A1, FGFR1, PTMS, APOE, PTPRG, VNN2, DBI, ACAN, NCAM1, S100A7, ABI3BP, COLEC12, MARCKS, PABPN1, KRT6B, CD109, JUP, HSBP1, HBA2, ITIH2, FABP5, KRT16, APOC3, FTH1, BRD1, STMN1, TMSB10, TTR, FMOD, HDGFL2, CCBE1

Column: 13287_2025_4806_MOESM2_ESM.xlsx-Peptides-PG_Genes
Genes (122): PLAUR, KIT, TPM1, CAVIN1, DCD, CAST, KRT6B, DKK3, COL10A1, TTR, VPS51, APOA1, JUP, HDGFL2, TGOLN2, NENF, APOC3, ADGRG6, BASP1, HSBP1, MAP1A, KRT9, CUTA, APOE, KRT1, KRT14, PPP1R14B, ACAN, NCAM1, RCN3, CANX, SERPINE1, CLTA, JAK1, KRT16, HBA2, FLG2, TRIOBP, FTL, THBS1, SDF4, CIRBP, ADAM9, STMN1, GAP43, PLBD2, UFM1, APOA4, TMSB10, ITGB1, AHNAK, P4HB, COL3A1, FSTL1, KRT10, CD109, KRT5, FABP5, LRRFIP2, KRT19, PABPN1, AXL, PTPRG, JPT1, DBI, ADD1, CDH6, SERF2, PROCR, NUCB2, FBN2, LDLR, HBB, DCN, OSMR, COL1A1, FMOD, ALB, FTH1, ALCAM, GOLIM4, MYL6, SPARC, HSP90AB1, SPAG9, MAP4, SERPINF2, FGFR1, COL6A1, MARCKS, COL18A1, BRD1, PLEC, KRT17, NES, TWSG1, COLEC12, TMSB4X, SYNC, CCBE1, VNN2, PTMS, EPB41L2, SCAMP3, KRT2, MAP1B, MT2A, ITIH2, PTX3, CALD1, AKAP12, IL6ST, CDH2, CADM1, INS, TXN, LOX, EGF, ABI3BP, SERPINA10, S100A7, AHNAK2
